Source: Rummagene, which extracts columns of genes from supplementary tables. Genes are given as human symbols even where the study used another organism, and not in the table's order.

Genes (5): TRIO RREB1 NSD2 MYO9B LRBA
Column: 41419_2022_5216_MOESM3_ESM.xlsx-Sheet1-Unnamed_3
Caption: associated with the progression of TNBC, circRNA array data from the GEO database (GEO: GSE**1**)  Supplementary Table S.1

Paper: PMC9458743
